Paper: PMC7576800
Source: Rummagene, which extracts columns of genes from supplementary tables. Genes are given as human symbols even where the study used another organism, and not in the table's order.

Column: 12864_2020_Article_7151.nxml--Gene_symbol
Caption: module-lung relationships, and 10 were filtered from the gene significance of module-breast relationships (Table **2**)  List of “hub” genes in the consensus network for tissueEEF1GPMS1MTPAPCXHXorf58RWDD4HUS1MTUS1EBF3LAMB3C3H3orf58G6PDZCCHC6CTDSPLHIF1AFAM122BCCDC82CNTRLVAV3EPS8L1PGM2GDAP2WASF2ACTG1STAT6MAN2A1VPS26AFAM92ARASA1FAM53BEPDR1TROVE2VWA7RNF111FRMD3
Genes (32): ACTG1 CCDC82 CIBAR1 CNTRL CTDSPL EBF3 EEF1G EPDR1 EPS8L1 FAM53B FRMD3 G6PD GDAP2 HIF1A HUS1 LAMB3 MAN2A1 MTPAP MTUS1 PABIR2 PGM2 PMS1 RASA1 RNF111 RO60 RWDD4 STAT6 TUT7 VAV3 VPS26A VWA7 WASF2
